Gene lists read by software from the paper's tables and supplementary files (Rummagene). Names were converted to human gene symbols, whatever the organism studied; row order is not kept.

Genes (29): CCR6 CCR7 CD22 CD24 CD38 CD40 CD72 CD80 CD84 CD86 CR2 CXCR3 CXCR5 FASLG FCGR2B FCRL3 ICOSLG IFNG ITGAM ITGAX LAIR1 LILRB1 LILRB3 MKI67 MS4A1 PDCD1 SIGLEC5 SIGLEC6 TBX21
Column: elife-39800-supp1.xlsx-Sheet1-Gene
Caption: of key genes previously shown to be either up or downregulated on human AMB (**Supplementary file 1**)  Mouse homologues to human genes previously described to be either up (↑) or down (↓) regulated in human atypical memory B cells (AMB)

Genes (25): CCR6 CCR7 CD22 CD24 CD38 CD40 CD72 CD80 CD84 CD86 CR2 CXCR3 CXCR5 FAS FCRL3 ICOSLG ITGAM ITGAX LAIR1 LILRB1 LILRB4 SELL SIGLEC5 SIGLEC6 TBX21
Column: elife-39800-supp1.xlsx-Sheet1-Common_name

Paper: PMC6242553
